Paper: PMC4460220
Gene lists read by software from the paper's tables and supplementary files (Rummagene). Names were converted to human gene symbols, whatever the organism studied; row order is not kept.

Column: CG-16-159.nxml--Gene
Caption: **3**  Genes reportable as incidental findingsaBRCA1TP53STK11MLH1APCMUTYHVHLMEN1RETPTENRB1SDHDTSC1WT1NF2COL3A1FBN1
Genes (17): APC, BRCA1, COL3A1, FBN1, MEN1, MLH1, MUTYH, NF2, PTEN, RB1, RET, SDHD, STK11, TP53, TSC1, VHL, WT1
